Paper: PMC2996405
Gene lists read by software from the paper's tables and supplementary files (Rummagene). Names were converted to human gene symbols, whatever the organism studied; row order is not kept.

Column: 1471-2148-10-351-S1.XLS-Autosomic-genes
Caption: the absolute value of correlation between the frequency of the ancestral allele in the 5**1**  Additional file 1LRGs. Excel spreadsheet containing the list of Latitude Related Genes with FST and correlation value for each SNP  Click here for file
Genes (1172): NR4A3, CFAP299, TDRD10, GXYLT2, ROBO1, CACNA1D, LARP4, ADAM12, CDKN3, BICD1, GALNT2, MOB1B, PHAF1, CA10, PRKCE, PTCD1, IQSEC3, ZNF100, DGKB, GNB1, SLC1A2, EPHA6, KCNH8, TRPM4, NOX4, ADAMTS14, ZNF778, ZCCHC14, GUCA1C, PRDM11, BNC2, DIP2C, NUDCD1, LIMCH1, RNF213, EDRF1, TTC19, ZNF407, ZFAT, CEACAM1, C1QTNF7, DDX60L, ACBD6, MAGI2, PIK3C2B, LARGE1, ADGRL3, ADCY2, LAMTOR1, CASZ1, P2RY1, NELL1, RNF121, NECAB2, DLEU7, PDGFRL, MXD3, C4BPA, GLI2, EEF2K, NGLY1, SAXO4, SGCZ, ZRANB1, PPME1, PYHIN1, MAP3K5, PKP2, FBXL7, FLT3LG, CEP128, AFF3, CFAP100, ARSB, TRPS1, CD163L1, TAS1R1, DOCK5, LRIG2, GRK5, PLAAT5, CATSPERD, STAMBP, CADPS2, SLC10A1, UBE2E1, NEK6, OR1L3, RFX2, LSAMP, THRB, OSGIN2, NEGR1, BCKDK, XKR4, KIAA0513, RANGAP1, TRIM55, CBFB, PTPRD, UTRN, REEP1, CS, HCN1, KCNQ5, ARHGEF28, COL5A2, ATAD5, RPL13A, LMBRD1, ROR1, CNTNAP4, DNAJC5G, KCNK2, NHSL1, ARHGAP17, MYH9, MPG, OR1D2, SYBU, RIN3, FOXP1, ABCA9, CD300A, NRP1, BMERB1, GOLIM4, DDB1, XRCC6, PHYHIP, FRMD5, PTGS1, COL19A1, SGPP1, TCF12, SPATS2, DYNLRB2, SORCS1, ZMYND8, TMEM132C, CAMKMT, TMEM184C, SYNDIG1, ARID3B, ZBTB17, LAMC3, TMEM131L, ZBTB20, CERS3, RNF220, CELF4, GLIS3, ACKR3, ATP6V0D1, MPDZ, ELP3, SMARCC2, CLVS2, ZNF226, MAL2, COQ4, RPS6KA2, ARHGEF1, QSOX1, PXDNL, PROX1, DUSP29, NTNG1, ADGRA3, CNBD2, NXPH1, FGF12, IQCC, DPY19L4, AHI1, CHCT1, ANTXR1, THSD7B, CTNNA2, SEMA7A, DOK5, GALNT10, SLC1A3, EPC2, ITGA9, TCF7L1, MOGAT2, PTPN14, UNC5C, ADCK2, ATP9A, ZNF560, PPFIA1, HSH2D, BCAS3, EMC10, ZKSCAN5, PTPRQ, SLC4A5, ETFDH, MAP2K4, PARD3B, ABCB11, BUD31, ELMO1, CRHR2, RBCK1, ZNF536, USH2A, TCEA1, NPAS3, ST18, PSMA8, CHD5, SEMA3C, NRG3, ST3GAL2, SLC25A26, SEC24B, UBE2V2, CPNE4, CES3, MXD4, DNER, VTI1A, WWP2, STK32B, UBE2N, CTDSP1, CATSPER3, IKBKB, LRRK1, CAMTA1, CPEB3, AATF, ADGRF1, TTN, HEXA, BMPR1B, OTOGL, L3MBTL4, TRIM72, PRKG1, ADAMTS17, EGF, ST6GALNAC3, ASPRV1, SLC25A37, PGM2, FHOD3, SOX5, COG4, ATP6V1H, MTMR6, IKBKE, ADAMTS2, POLR3E, HTATIP2, KCND2, KCNN3, CHRNA7, GAS7, PSPC1, MICAL2, ANKRD39, NOTCH2, RIN2, ZNF704, GALNT5, FSHR, SLC25A21, ABCA12, DCC, ACACA, MEI1, ALK, PASK, OR52W1, HS3ST2, PRKAG2, NFATC2, ARHGEF4, BRSK1, MTUS2, PCNX2, SS18, SUGCT, NDST4, TIMMDC1, RUBCN, ARHGAP31, BACH2, RBMS2, SYT2, MMP16, CDC42SE2, SMAD1, SLC25A18, POTEA, FHIP1B, GARIN5A, EPHA7, TMEM38A, SLC9C2, TTLL10, FBXL3, AIG1, DROSHA, TSLIG1, ANKRD44, DLGAP1, CSMD2, MALRD1, DESI1, C10orf105, AGPAT4, ZNF616, SLC26A5, ZNF655, PID1, SPTBN1, CDC14A, CLK3, LRBA, SNRK, PAK5, GATA5, FBXO4, ST8SIA2, HNRNPM, HMGA2, CYYR1, BFSP2, NCF4, CYP20A1, SKIL, IFT56, KLHL32, APBB2, EVI5, PDE10A, PPM1H, MOB3B, ASTN2, CHN2, OPCML, CC2D1A, ULBP1, RNF216, ATXN2, PMEPA1, CNBD1, STOX2, NSMCE2, PLEKHA7, STIM1, TEAD4, MACROD2, GCNT2, GLIS1, LIFR, SPSB4, SLCO3A1, DNAJC5B, GALNT7, ZBED4, RFFL, GFOD1, GABRP, DNAH9, SLC25A25, ADAM30, UROC1, GRAMD2B, ASIC2, CRMP1, FARS2, HIVEP2, HECW1, CLEC2D, TXNRD2, SERPINB10, COL23A1, CEP57, MEIS1, HERC2, MYBPC1, EYA2, IL5RA, CRYGS, TANC2, MTHFD1L, SLC9A9, CMKLR1, ZSWIM6, ICAM2, MYO16, STX5, EBF2, PPDPF, KLF12, RPH3AL, KCNQ1, MSRA, ADGRG7, UBE3B, WDR70, PDZRN3, AK8, SLC5A6, RBM33, IFIH1, PDE6A, SEMA5A, LPP, NFIB, GPATCH1, AGBL4, PPEF2, MACF1, FAM53A, TIAM1, MFHAS1, GALNT17, RGS11, BTLA, ANKRD28, LIPE, CDK8, MGAM, COL27A1, NOSIP, EP400, ENKD1, PTPRM, IRF8, DCAF7, DPPA4, SERPINB5, BTF3L4, STXBP1, WASHC5, GFOD2, CLEC1A, MTMR2, RGS7, ZNF433, POMP, NAV3, VAV2, KCNIP1, KCNH1, LRRC7, MCUB, ZNF224, MTSS1, MTHFD2L, DAO, PKNOX2, IFT140, SKP2, TNNI3K, AFAP1L2, TIPE2, CNNM1, DENND2A, SEMA6A, CDH15, PPM1L, AK7, MITF, IL4R, RBM38, TNFAIP3, PDE11A, GNRHR, FREM1, CERKL, CD80, NAALADL2, GNA14, FYB1, CYTIP, ARHGAP29, CD81, ABCA6, ADAMTS3, CACNA2D4, FMNL2, ADGRB2, COL4A2, DOCK8, SLC5A10, R3HDM1, SF1, UVRAG, FHIT, SUSD1, AGAP1, PHACTR3, TSNARE1, ABCB5, FTCD, CHRM3, LAMA2, MAP7, NCALD, RAB2A, SYNE2, DACH1, KIF26B, RPH3A, GFRA2, CREB5, CYTH2, IQCN, ECH1, UNC5D, PRKN, ABHD3, SEMA6D, FGFR2, CAPN2, GBP4, PRKD1, RNF11, SUCLG1, INO80, ABCG5, ANO10, MSX2, IRAG1, ADARB2, CLCF1, PRAM1, WDR72, CADPS, DNAH7, EGFR, TBC1D4, STN1, HYCC1, ZNF318, TPK1, HIP1, SARNP, GPR55, LRRC75A, TUBA8, CACHD1, DIS3L2, PTPRN2, ACOX2, MCM3AP, COMMD1, IKZF3, AP5M1, PTPRT, EDC4, ADGRV1, MED24, TOGARAM1, ZNF710, TLL1, ACOXL, COL22A1, TMEM117, PPFIBP1, CSRP1, MDGA2, RGL4, CELF6, GREM2, CDH18, HECW2, RAB3GAP1, BMP1, COL6A6, SPATA1, CCDC138, TRERF1, KIF13B, MAP9, XPA, FRMD4A, OSBPL10, PPP2R5A, TMEM163, TTC39C, CFAP43, VPS25, CDC42BPB, PPP2R2C, PAPSS1, ACVR1, NCAM2, MCCC1, ACOT7, KLHL18, ANO6, NACC1, LONP2, JPH4, WWOX, TANGO6, CNTNAP2, GRID1, PSMC4, GATA6, SULT1C4, HOMER1, GABRB3, SATB2, CUEDC1, MOXD1, EGFLAM, CNN1, NBN, FTO, PLEKHG3, YTHDC2, DNTT, PRTG, PRDM16, SAMD4A, GMDS, COLEC11, UNC13C, PGBD5, TANC1, STRAP, EXOC5, GARIN6, LMLN, GFRA1, BRD9, HSD17B2, RHBDD1, MAGI1, ZMYM5, HACL1, ABCC1, SLC20A2, SGSM1, SORCS2, FAF1, ARHGAP24, ASAP3, EVC2, FREM3, NOS1, SNTB1, CNTN4, CDH4, DNAJC7, ADGRG5, GPR158, GPRC5C, DENND1A, IFT38, CNGB1, GRM5, CNTNAP5, NFIA, MAP1S, SLC40A1, SGSM2, RSRC1, NEDD4L, FBN2, ODAD2, NRG1, SNX29, RGS13, LMF1, CDC34, CCDC40, PDZD2, HOXA7, LRRCC1, CACNA1A, PCMTD1, ATG101, SYNPO2L, LINGO2, PRRC2B, CTBP2, DGKI, ZFYVE9, GRB2, SRC, SAMD12, RIC3, HMCN1, CNTN3, ZNF770, OXTR, TUB, DOCK4, PLXNA4, CELF2, CXCL17, BRINP3, DNAJC24, YJU2, SYNE1, CTNNA3, BACE2, STAB2, NKAIN3, CDH26, PCTP, LRTM2, LYSMD1, CREB3L2, ERC1, PHACTR1, H1-8, WDR25, TNIK, GPD2, TRIO, ARAP2, MRAP2, RRBP1, CNST, RAB27A, SEMA5B, SMOC2, CUBN, PODN, ARFGEF3, GPR176, CACNA1C, VPS4A, PACRG, NFATC1, DPP10, ZNF516, ADAMTSL4, LHX4, ST8SIA6, ERBB4, UBE4B, CCDC198, FBXL17, LRP11, CDH24, LIPG, CYP39A1, IFIT1B, TSHR, SNTB2, TMC5, INSR, TRAF3, RUNX1, RNF19B, SLC39A14, SNX3, POR, ST14, MYO5C, C1orf21, PLCE1, BRAF, ADI1, DIPK2A, PRKCH, MYL10, LGI1, ARHGAP10, FREM2, SORCS3, PDGFRA, CDH7, SCHIP1, FAM3B, FLVCR2, TXNDC12, SLC24A5, BCAS4, MCC, PTK6, EPS8, SH3YL1, COL5A1, OR10A4, ANKFN1, SRSF5, TREML2, DECR1, GRIK3, CLASP1, RHOJ, AKAP6, CLSTN2, OR10V1, ENAM, TP53BP2, FGF14, TPRG1, SH3D19, ARHGAP18, ZNF763, RPGRIP1L, GPHN, KMT2C, PAQR5, HCN4, ALMS1, PPP3CA, AGMO, CDIP1, CA4, BPTF, NRXN3, CORO7, RAB5C, APBA2, DLG2, PRX, TACR3, ATP1A1, DNMT3B, GRAP2, DENND4C, ATP7B, MYO1B, TCEA3, SLC35F3, VPS37A, CEP162, PARD3, ADGRE1, ITM2B, COLEC10, EFCAB11, VPS35L, PPP2CB, THSD4, AOPEP, NXNL2, PRG2, ZBTB38, TLL2, HNRNPR, ATP8A1, STX18, SORL1, MX2, NCKAP5, GRIP1, CMIP, SDK1, CCL20, ABL1, TTC39B, MCF2L2, CRAMP1, TBC1D31, BAZ2A, PDE7B, GPR3, ARIH1, DIDO1, FBH1, TRIM41, BCR, PCDH9, WNT10A, MPHOSPH8, RAB12, NPY1R, LAT, RFX3, LRRC4C, ADK, SPEF2, BCL9, TMTC2, DIP2A, TSPEAR, TELO2, NALCN, MBNL2, SLC16A11, SLC6A13, CR1, UCK2, LEPR, MSLN, SPEN, LAMA1, ANKS1B, HSD3B1, TAFA5, RB1, RANBP17, SH3GL2, ZNRF1, GTF2H3, ABCC12, SLC35A5, JAML, ASAP2, BUB1B, GPC6, JMJD1C, TMOD1, STPG2, FBLN2, CDIN1, COL25A1, GHR, ABCC8, ZNF423, GCA, ST8SIA4, ANKRD29, CACUL1, NALF1, RCN3, DCTN1, CYB5R4, ANXA3, RARB, PPARG, TCF7L2, PRKG2, APPBP2, DNHD1, RIT2, WDR7, KANK1, TTLL2, SIAH2, SMARCA2, SPNS1, ANKH, THSD7A, RBBP4, DACT3, METTL16, ZFHX2, PLEKHG1, BABAM2, ATP2B4, MTA1, CYP19A1, SLC45A2, ESM1, DSCAML1, MLPH, HPSE2, PCLO, ABCC4, OR1G1, LRIG3, EXOSC2, PALM2AKAP2, SSUH2, CTNND2, PACS2, LAMB4, ERICH3, KDM2A, TMEM132D, GLDN, CSMD1, SLC4A4, SLC22A23, CSTF1, TBC1D32, RBFOX1, MAML3, TEX15, FMN2, RAE1, LRRC74A, CASR, ARNT2, RAPGEF4, ZNF341, MYO3B, TNRC6B, GPR161, ULK4, SCP2, TNFAIP8, FYTTD1, C8orf34, INSL6, SLC27A4, CDH12, KIRREL3, CHSY3, FBN3, ZNF780B, TRAPPC10, SMYD3, RBFOX3, MYO5A, GRM7, DCHS2, EPHA2, MX1, CCDC33, CWC25, TOB2, POU2F3, PURG, SPHKAP, SERPINB2, SGCD, LHFPL6, PRKCA, TTC24, CFAP65, ARPC1B, SRBD1, BAZ2B, CDH23, RSU1, SRMS, SPTLC3, GLIS2, ACOX3, VIPAS39, RAB3C, BEND7, PTGFRN, CHRNB3, ASCC1, GLP2R, DCK, NIPA1, CPS1, STX3, MYLK, TRAPPC9, LDB3, MEGF6, SLC25A17, TRIM54, CWC27, UFM1, ZMYND12, PAG1, INTS9, GPC5, SPATA20, PRKCB, PITPNC1, CPT1A, RXFP1, PRSS48, MEGF11, TLN2, CHL1, SH3BP5L, KCNIP4, KCNAB1, PRPSAP1, TBC1D22A, SDR42E1, ICA1, GOLPH3, GULP1, CCDC178, STRN, KCNH7, RNF8, C9orf153, OSBPL6, HMOX2, DPP6, AKNA, ING3, CAMK2D, RAB17, C16orf86, NKAIN2, RABGAP1L, MFN1, RPL39L, SMURF2, SMURF1, DGKG, TIMELESS, METTL24, LDB2, TEAD3, HNRNPA2B1, RFC3, KATNIP, TMX3, TBC1D19, ELP4, ARHGAP22, SLC6A9, ST6GAL1, VAV1, SLC8A2, CCDC88C, ARHGEF16, KBTBD3, SLC12A1, FAM110B, ATF6, NTRK3, TDP1, SH3BP4, CACNG4, RGS20, DOCK2, GABRG1, BMPR1A, ACTG2, CHRNA6, DYNC1H1, SNTG1, ENTPD3, ADGRD1, DAB1, SLC5A12, SAMD9L, C1orf94, CCDC102B, MICU3, INPP4B, FYN, CPNE8, SLC39A11, KLHL14, CD300LF, CDV3, ABHD2, DCDC2B, DKK3, CHST11, STX8, MECOM, JAK2, ANKRD55, OCA2, CCDC18, KCNT2, USP32, POLN, IL26, CNGB3, EBF3, ECE1, BRME1, MAN1C1, NUP133, PSD3, IMMP2L, POLD1, TECRL, FYCO1, LAMP1, FADS3, KAT8, ANK1, GPM6A, RAB37, LRIG1, SH3BP5, ZDHHC14, ETV1

Column: 1471-2148-10-351-S1.XLS-X-linked-genes
Genes (28): PAK3, ALG13, TEX11, DNASE1L1, ZNF182, CFAP47, OPHN1, FRMPD3, LANCL3, CNKSR2, FAM50A, VSIG4, GPR143, RRAGB, SHROOM4, PRPS1, RNF128, XK, LAS1L, RPL10, IL1RAPL2, ADGRG2, GUCY2F, ANOS1, PRRG1, NHS, EFHC2, UPRT

Column: 1471-2148-10-351-S3.XLS-Foglio_1-LRGs_and_schizophrenia_related_genes
Caption: Indeed, several neurological diseases were previously described to have a latitude-shaped incidence and/or prevalence [2**3**]  Additional file 3overlaps. Excel spreadsheet containing the list of genes in each two-ways intersection  Click here for file
Genes (85): ERBB4, TUBA8, ZBTB20, GFRA1, FGF14, ARHGAP18, TAFA5, EBF3, PPP3CA, RUNX1, OPCML, CHL1, PTGFRN, KCNN3, GRIP1, INPP4B, PRKCA, GPR158, IL4R, NOTCH2, NPAS3, AHI1, GPM6A, SLC39A14, EGF, LSAMP, PRX, PIK3C2B, SLC24A5, PDGFRA, GRIK3, GRM5, CHRNA7, SLC1A3, RPGRIP1L, NTNG1, CDC42SE2, GPC6, LGI1, NOS1, ST8SIA4, MAGI1, MYH9, TACR3, DAO, AGAP1, ADAM12, SLC6A9, PPARG, HOMER1, HS3ST2, FAM3B, CACNA1C, NTRK3, ALK, FGFR2, MSRA, FYN, PLCE1, PDE7B, GABRP, CHRNB3, CACNA1A, GRID1, NRG3, DLGAP1, DNMT3B, TIMELESS, MITF, GRB2, NRG1, ZBED4, ST8SIA2, UNC5C, EGFR, CTNNA2, NRXN3, SLC1A2, PTGS1, RSRC1, MAGI2, SMARCA2, TXNRD2, GRM7, CHN2

Column: 1471-2148-10-351-S3.XLS-Foglio2-LRGs_and_vitamin_D_related_genes
Genes (97): PDZD2, HIVEP2, HSD17B2, SEMA6D, WDR72, PAQR5, ATF6, IL4R, NSMCE2, NTRK3, INPP4B, TCF7L1, ADGRV1, DNER, CYP19A1, RFFL, CSMD2, PITPNC1, ARHGEF16, EVI5, ACKR3, PCTP, NUP133, SMARCC2, STAMBP, NFATC2, SMURF1, DOCK4, CYB5R4, MARCHF3, NHS, ELP4, ARHGAP10, PPP2R5A, DLGAP1, CHST11, C8orf34, PPP3CA, ANO10, SNRK, ARID3B, CNTNAP4, SERPINB2, CLEC2D, ANOS1, CNGB1, ZBTB38, RNF128, NAV3, ABHD3, CLASP1, WDR7, MAGI1, ENTPD3, UPRT, MTSS1, PTPRM, AIG1, NCKAP5, COL22A1, ZSWIM6, KCNT2, GRK5, TMTC2, CCL20, NRP1, DENND4C, ABCB5, RUNX1, TMEM117, PMEPA1, CPNE8, LRIG3, LIPG, CLCF1, RABGAP1L, SLC5A12, ROR1, SMARCA2, CUBN, ZNF318, BMERB1, BAZ2A, TNFAIP8, MITF, OXTR, MSX2, HYCC1, AFF3, KLHL14, TMOD1, ALMS1, MAN1C1, PPFIBP1, FHOD3, GALNT5, HMCN1

Column: 1471-2148-10-351-S3.XLS-Foglio3-Vitamin_D_and_schizophrenia_related_genes
Genes (70): PPP3CA, NGF, WNT7B, MAGI1, ABAT, NR3C1, SPARCL1, ATM, CYP3A5, PIK3R1, CYP26B1, MYB, HYCC2, DAAM1, WNT5A, SLC44A4, MITF, MYLIP, IL4R, NTRK3, FGFBP1, ESR1, SMARCA2, GAP43, RUNX1, PLLP, GC, INPP4B, SLC1A6, POU3F1, MMP3, SYNGR1, PNPLA8, RTN4R, TSC2, NTF3, TCF4, PTPRZ1, GLS, IGFBP3, BDNF, TUBA1A, PPP3CB, SLC25A27, GCLM, BMP6, SMARCC1, EGR3, PRNP, VDR, NEFL, JAG2, HTR2C, EGLN1, TIMP3, NUP153, HOMER3, NRG2, PDE4B, PLXNA2, KMO, IRS1, DLGAP1, RET, ALDH5A1, SLC1A1, PTGS2, GLUL, IL1RN, CD14

Column: 1471-2148-10-351-S4.XLS-Foglio1-Gene_symbol
Caption: of LRGs in Vitamin D Related (VDR) genes by manually creating a list of 9**4**  Additional file 4VDRGs. Excel spreadsheet containing the list of vitamin D related genes  Click here for file
Genes (791): ABHD3, C8orf34, PTHLH, SERPINB13, MPHOSPH8, PRMT2, SH2B3, OXTR, STOML1, RIPOR1, DAB2IP, LHX1, ZMAT3, SLC2A2, TRIM16, ARHGAP5, LAMB3, ARID3B, LRIG3, KATNA1, TRIM38, CYP2R1, ABAT, YPEL3, SMARCE1, CLEC2D, LPAR6, GRHL1, ADAM19, TIMP3, DAPK1, DNER, RP2, C6orf141, SYT12, CDS1, HSPG2, ST3GAL6, COL13A1, BNIP3, TACSTD2, SEMA3B, PTAFR, PKD2, EHBP1, KDM1B, ADD3, WSB1, AFF3, OASL, MMP3, SMIM3, CTSD, PIK3R1, DCN, DAPP1, TCF4, FCHO2, TRAF4, GLS, NR3C1, ST6GALNAC1, GSPT2, ZNF641, MTSS1, SERPINB2, APCDD1, SDR42E1, HSPB3, CASK, SP100, LRP2, SNX10, ZBTB38, MMD, CNKSR3, ADRA1B, CCN1, PLEC, CYP3A7, PLXNA2, ADAM28, COL16A1, TINAG, HIF1A, ASPH, LGMN, RNF149, UFL1, USP25, HOMER3, HCAR3, MECOM, AMOTL1, BDNF, CRYBG3, STEAP3, AIG1, PDZD2, NSUN6, ARRDC4, CASP4, RIPK2, VEGFA, CHST3, DENND10, DCBLD2, FAM20C, FOXQ1, EHD1, TPBG, FEM1B, MAMLD1, RET, FTH1, RAB11FIP1, SLC37A2, SLC7A1, PPP2R3A, BCAS1, DTX4, TMC6, RNF2, TNFRSF19, SEMA3F, IRX4, GALNT5, FBXO32, ZNF664, ATP9B, HBEGF, MAN1C1, CHST11, TCEAL1, GLUL, EPS15, HIVEP2, ALS2, IQCB1, MAGI1, DLX2, FOCAD, SCEL, MED1, PTPRM, CSF1, POFUT4, DAAM1, NCKAP5, BARX1, ANKMY2, SLC36A1, KLHL14, SLC1A1, SERINC2, MARCHF3, FOS, NEXN, ZC3HAV1, TUBA1A, SIRPA, SPTLC2, KLHL4, CHAF1A, MAP3K8, CXCL14, PPP1R1C, TXNDC11, KLK13, OLR1, VAMP4, PHLDB2, KIF26A, HMCN1, TRIM6, BAZ2A, EFNB2, HDAC1, LMCD1, NUP153, KITLG, SLC5A12, RUNX1, ARL2BP, ADGRV1, LYPLAL1, TNFRSF10D, FGFBP1, PHC2, MARCHF1, MCL1, IGFBP3, BKGD, GRB7, G0S2, TSC22D3, NAV3, PMEPA1, ULK1, TGFB2, KIAA1671, CPD, FZD1, PIEZO1, S100A8, TRIM23, KIF3C, PLXNB2, HIVEP3, PARP11, GRK5, IFIT1, LGALS8, PDE7A, GATA2, PDE4B, KLK6, ADRB2, SYT1, MMP1, SLC44A1, SLCO1B3, TRIP11, SACK1B, TDRKH, PLCXD2, COPS2, KCNT2, ANKRD10, ZNF114, C3orf52, AGO2, CST6, SLC25A27, FOSL2, AGAP3, OSR2, GREM1, ALS2CL, ATP8B1, TMOD1, NELL2, PLEKHA2, IL1RN, PDCD6IP, COL22A1, SQLE, UST, TSPAN5, IL1R1, SCAMP1, TNFAIP8, PLAC9, CCL20, ABLIM1, ZNF638, PTK2, LACTB2, ORC4, B4GALT1, BNIP3L, SELENOP, TM7SF3, PTGER2, ACAD8, SGK1, NUDT11, EHBP1L1, TCF7L1, ARHGEF3, SUPT16H, JUNB, CREG2, LFNG, SEPTIN8, PGM2L1, SH3RF2, DTWD1, SMAD6, BAZ1B, PBX1, CALML3, NR2F1, PCYOX1, SERPINB3, YARS1, SCPEP1, RNF144A, MELTF, HYCC1, RNF19A, KDM1A, SLC51A, LTBP2, F13B, SCAPER, LOX, SLC2A5, PCYT1A, SMARCA2, LPGAT1, EVI5, NOD2, FBXO3, SPAG1, INHBA, JUND, FBLIM1, STAM2, MEAK7, RABGGTB, DENND4C, SRGAP1, GRHL3, BAIAP2, ITPKB, L3HYPDH, SNX18, TRIM2, SH3TC1, POFUT1, NKX3-1, SH3GL3, GCH1, DLK2, RGCC, ATM, LIPG, INTS6L, CLASP2, ACKR3, NCOA3, SH3PXD2B, VDR, RXRA, EMB, CREBBP, PTGS2, ATF3, TAOK3, CMIP, SMARCA5, RPS6KA5, PTP4A1, HS3ST3A1, AKAP12, LGR4, GDPD3, GCNT1, CHST7, SLC4A7, CLMN, SNCAIP, RRAD, AKR1C3, PITPNC1, KSR1, CXADR, SLC38A6, DLGAP1, MAFF, SERPINB6, SLC1A6, SLITRK6, MAFB, TNFRSF21, BMP6, SLC22A23, WNK2, CAB39, CPNE8, ZNF185, ITSN2, TXNIP, PDE2A, CCAR2, WNT5A, GC, CGA, GEM, ZNF488, CNGB1, GIT2, ZNF165, ALCAM, NIBAN1, ARL14, SYNJ2, AKAP17A, MYO1D, CHMP1B, TINAGL1, ISM1, C6orf118, COL1A1, FSTL1, ENTPD3, FAS, CPA4, PPP2R5A, ARID1A, ZNF318, IL7R, EIF5A2, TCEA2, HHIP, CEP350, CYP24A1, TSLP, RAB3IP, MYLIP, FAM43B, IL33R, CAPN7, DNAJC3, ERRFI1, CLGN, SEZ6L2, CLIP4, CD274, EXOC6, KCNS3, CSRNP2, MEIS2, NHS, EHHADH, MTUS1, HAS2, P2RY2, CDYL, CYP27B1, EGLN1, GPR39, NOVA1, S100PBP, ARHGAP10, UPRT, CSMD2, TPST1, IRAK2, MPHOSPH6, CYB5R2, TNN, SMURF1, MINPP1, WIPI1, SLC30A1, ADGRE3, DGAT2, STON2, NLRP1, PCDH7, PADI3, ARHGEF28, SERPINB1, NAV1, FUT4, CARM1, SPARCL1, RABGAP1L, ABCB5, CA2, RASEF, GAB1, SEMA6D, PINK1, SNX4, SH3PXD2A, SOCS2, ABCA1, DENND1B, MN1, GOLM1, GIMAP2, PEX3, PDPN, TRAM2, SMARCA4, CEBPB, TRPV6, SSH1, SIX2, VSNL1, CHD9, LDLRAP1, PPP1R12A, SMAD7, ALDH5A1, GCNT3, SEMA4B, ETS2, SEC14L1, COL4A1, FRAS1, MCAM, MRPS12, FOXF1, PRMT1, PODXL, PIK3CA, MDFIC, KCNK9, NRP1, PDP1, ADGRF4, CYP26B1, KCNMB3, MITF, ALOX12, PMAIP1, CXCL11, EP300, HR, B4GALT6, CYP19A1, AKR1C1, RAP2A, BIVM, POU3F1, IRF1, ADAMTS20, ESR1, CPEB2, FOXO1, KLF11, MICALL2, SERPINE2, BMP2, EOMES, TGFA, RASSF3, ETV5, PLLP, BIRC3, NFATC2, ATF6, USP6NL, KIF3A, RGS12, LBH, P2RY10, GCLM, SPRY2, PSMC2, GDE1, LRRFIP1, PAQR5, FGD3, AREG, VGLL4, SFXN3, DUSP5, TGM1, HSD17B2, BPIFA2, PTPDC1, SLC5A3, ZNF275, ZFP36, ETNK2, CCNG2, CXCL8, DMXL2, PCTP, TRIM56, GALNT18, NET1, PSMF1, BLVRA, SOS2, CUBN, SPOCD1, WNT7B, CLDN1, EAF2, TAF1B, SDR16C5, GADD45A, WWC1, MAN2C1, CYB5R4, INSIG2, PCNX1, PNKD, RAG1, TRIB1, G6PD, ASB1, NRIP1, ABTB3, L2HGDH, DOCK1, ROR1, SMARCC1, NGF, PARD6B, KCNJ15, KDM4B, HIPK3, CRISPLD1, PPP3CB, RTN4R, MYB, ARL5B, ACADM, MLF1, CGNL1, PTPN1, MAPK13, CREG1, SLC43A3, STAU2, CDA, LRRC8C, KIFAP3, KRT16, NUP133, IFIT2, CLTRN, PLEKHO2, RSAD2, RHPN2, CD86, CNTNAP4, NTRK3, DHRS3, TOR1AIP1, ZSWIM6, DHFR, PTPRE, IER3, DAND5, EGR3, MMUT, ARL4A, PBLD, CUL3, ABHD12, SYNC, COLEC12, RNF128, NFKBIZ, CASP1, SWAP70, SNX9, AMH, CLCF1, PAX9, BMERB1, TSC2, BCL11B, PPFIBP1, FNBP1L, VAV3, CLASP1, TXNRD1, MALL, RUNX2, CLDND1, CITED4, SOX9, IRX3, STK39, NEFL, XCL2, PTGER4, IL4R, SRPX, SLCO1A2, IRS1, CDK19, MOSMO, POT1, PABPC1L, KMO, SNRK, KCTD12, BLTP3A, FHOD3, ELP4, ILDR1, USP40, PRNP, CDC25A, CCDC88C, TM4SF1, PFDN4, C9orf72, COL12A1, KLHL5, ELF3, SAXO6, NTF3, CEMIP, CBLB, EDN1, SDC1, TMEM40, INPP4B, BAIAP2L2, SNX24, MRPS6, DUSP10, PPP3CA, PLA2G10, S100A3, XCL1, RALGPS2, EHD4, FCHSD2, SMARCC2, CARHSP1, LYN, GPRC5B, CFL2, ZKSCAN7, METRNL, NCOA2, FAM107B, STAMBP, WDSUB1, JAG2, FLRT3, ADAMTS15, ANTXR2, KYNU, WDR36, LZTS1, RAB11FIP2, SGPP2, ITGA7, CHIC2, DOCK11, TSPAN2, RNF185, RFFL, PRICKLE2, SERPINB9, IFIT3, TIMP2, ZNF462, RNF39, CDR2L, CDK17, SRGAP2, SMARCD1, USF3, TOP2B, TRIM24, PTPA, ST8SIA1, PAK6, NRG2, ALOX5, NRP2, CYRIA, GPR50, SCD5, SYNGR1, CBX2, DOCK4, GAP43, CD14, SVEP1, ALMS1, TLCD3A, SLC25A4, KLF4, CYP3A5, ANOS1, ELF2, CCND2, HTR2C, ARHGEF16, ARSI, PTPRZ1, MSX2, ACTL6A, NID2, SPRR1A, NCOA1, ID2, NCOR1, KRAS, GIMAP8, SCOC, SH3KBP1, CYP2S1, LITAF, HS6ST2, MXD1
